Paper: PMC9924941
Source: Rummagene, which extracts columns of genes from supplementary tables. Genes are given as human symbols even where the study used another organism, and not in the table's order.

Column: ACEL-22-e13749-s002.xlsx-ST7_Genes_DE_Response_all-Unnamed_1
Caption: to Older (Comm) and Older (Comm) compared to Older (SNF) adults (Table 2, Tables **S1–S4**)  Table S1–S12  Click here for additional data file
Genes (19): HRH4, MAD2L2, SLC25A32, ACKR3, ZNF30, LYPD5, CFAP54, CIMAP2, ACTA1, HOXB4, THRB, SIM1, HNRNPA1L2, KHDRBS3, TRPV3, MPIG6B, BLZF1, CCR1, ARMH4

Column: ACEL-22-e13749-s002.xlsx-ST8_Genes_DE_Young-Unnamed_1
Caption: to Older (Comm) and Older (Comm) compared to Older (SNF) adults (Table 2, Tables **S1–S4**)  Table S1–S12  Click here for additional data file
Genes (257): MEGF10, FAM161B, TAS1R3, ZNF10, LILRB3, BHMT2, WDR97, PTH2R, CRACR2B, MAD2L2, DNAL4, POU2F3, DRC4, OLFM1, CATSPERT, HMCN2, SERPINI2, GLI3, RAD51, PDGFRA, CP, KBTBD12, PRDM7, TMEM91, C1orf56, TRIB3, OMA1, TPBGL, CASTOR2, ME1, FXYD7, LRRIQ1, TLR5, ACKR3, PPP1R3B, FERMT1, ADAT3, ZMYND19, FRMPD2, PALMD, LRRC37A2, SLC43A2, IKBKE, SLC12A5, THSD1, VPS37B, HBZ, HERC2, AP2A2, SMIM14, ZNF43, CLEC2L, HLA-B, GRAPL, ZDHHC6, GSTM5, GTF2H2, HLA-F, SETMAR, WDR12, ARHGEF37, RETN, NRXN3, PEBP4, ENPEP, UNC5B, ATP1A3, SH3BP5L, CFAP251, CALN1, B2M, TMEM186, FHIT, SLC25A22, EME1, HEY2, RRN3, CHKB, IL1RN, CNOT9, DCLK2, MCC, MTFR2, IARS1, PCDH10, CYB5R2, TTLL4, CCR3, CCDC40, DNTT, RADIL, LONRF1, HSPA4L, LRP3, AP3S1, SLC3A1, JUN, PGAM2, MRPL30, STK33, BAIAP2L1, DCST1, YBEY, LRRC17, THSD4, CDCP1, FAT2, SPNS1, SDF2L1, NT5C2, FAM171A1, ARMH4, CDC23, EMCN, WSCD2, ABCB5, BIK, NME1, FZD8, DOK7, SLCO4A1, SLIT1, SPINK5, PTRH1, NOTCH2NLA, CDH2, TC2N, MT2A, CDRT4, CDKN2B, FLOT1, PLTP, OTUD7A, SCAMP4, FZD6, FAM81B, DNAJC24, CAV1, ADGRB3, H4C12, TULP4, GSTT1, FOLR3, SEPTIN8, CFAP119, FKBP9, KHDRBS3, LONRF2, HSPA12A, ZNF22, C9orf43, HCN2, OLR1, DCLK1, CHMP4C, SLC46A1, XPO5, TMEM67, KCNQ1, DYRK3, EML6, LAMC3, RGS7, SPARCL1, LNP1, DMKN, PRR22, ANKRD31, FREM1, SOAT2, FAM151B, TRPV3, STX16, GPI, ZFYVE19, HCAR3, MPIG6B, HDAC11, PIGU, KATNAL2, PEX7, HSD17B13, HSPB3, LRTM3, PTGR2, USP50, DDX1, COL13A1, CFAP54, MYCL, PTPRB, FKRP, PTPRT, RSPH9, COL25A1, ARFGEF3, ST18, TPH1, ANKRD18A, CRACDL, ZBTB26, LYRM9, PARS2, PHLDB1, ESRRG, COMTD1, COL5A1, TP53I3, MIX23, TMPRSS3, GJA1, IDH3A, IFIT1, PREP, S1PR2, RTN4IP1, DRC3, NYNRIN, BMPR1B, WDCP, ALDH8A1, SHC3, MARS2, GSDMA, NDUFA7, GPT2, DEGS2, AK7, HOXB4, DPYSL4, PCTP, UCHL3, KREMEN1, TAF4, LRRC20, ACER1, TNFRSF10B, SPATA31G1, F2RL1, ACAN, HLA-DQB1, VSIG10, VIP, AVIL, RASIP1, LYPD5, FOXI2, GAS6, XYLB, PDK4, INSL3, UBE2L5, GUCA1B, SLFN12, LRRC9, SLC35C1, TNFRSF10D

Column: ACEL-22-e13749-s002.xlsx-ST9_Genes_DE_O_Comm-Unnamed_1
Caption: to Older (Comm) and Older (Comm) compared to Older (SNF) adults (Table 2, Tables **S1–S4**)  Table S1–S12  Click here for additional data file
Genes (198): POTEJ, PFKFB4, NGRN, ECHDC3, HYDIN, SHD, NDUFAF4, SFRP2, PARD3B, CCDC85A, CCR6, DNAH8, TRPM5, ZBTB7C, GTF2H2C_2, TMPRSS4, CDCA3, NAALADL1, ITGA11, ATP8A2, NPNT, TMEM200A, MTTP, RCN3, SIGLEC15, VWDE, KIF6, CEACAM19, TEAD1, CXCR6, SSUH2, ARPP21, NUTM2A, SLC5A4, AXL, C8orf82, THSD7B, SS18L2, CALN1, CATSPERB, ACVRL1, KIAA1755, ZNF585A, ZNF135, EVC2, CHMP4C, HLA-DRB1, COL15A1, NAF1, PDE1B, LSM14A, SEC14L3, GRIN2D, ALG14, QRICH2, FZD4, BICC1, GRM7, DLEU7, LRRC43, ALK, TTLL1, ACBD4, FBXO41, H4C14, PCDHGB2, AMPD1, CABYR, NEGR1, AP3B2, ANKRD13B, SHANK1, COL16A1, PIERCE2, COL6A1, IGF1, COL6A5, TGM2, ABCC9, RND2, GNAT2, GPRC5C, GABRD, WFS1, FAM47E, MGAT4C, NXPH3, SYCP2L, IQCN, ADAM29, COL9A3, KCNH4, RCC1L, GRIK5, SDC2, CLDN12, SYT12, CCDC24, KCNC1, SLCO5A1, PPP2R3A, RASSF9, PPARG, ASTE1, RPP25L, ADGRG6, CADM3, B4GALNT4, KCNJ5, RNF207, FGFR2, NXPE1, C3, LETM2, SEMA3A, COL23A1, ETV1, FKBP7, ALG9, TTC28, ZNF74, B3GNT2, BMPER, CLEC20A, TANC1, ATP2A1, CLCN1, WWC1, NOMO1, C1QTNF3, PLA2G6, NYNRIN, LHX9, AEBP1, DHX32, ARHGEF28, HLA-C, CSRNP3, POPDC1, FABP4, WNT10B, FHIP1A, ANGEL2, HSPH1, ANXA9, LRRC39, NKAPL, PTRH2, MSRA, C8B, MUC4, SLC22A8, FAM13C, TMEM33, PPL, PPFIA3, LRFN1, PPFIA4, GRHL2, SLC25A32, GABRG3, MMP21, ERLN, CRISP3, COL8A2, MAMSTR, SMAD9, PSAT1, DCT, RNF212, CCDC190, TTC6, PRELID3A, HYAL1, ECM2, P4HTM, MYPN, GPI, NTM, CORO7, PPM1E, SLC1A2, LYG1, ST8SIA5, CPE, TMTC4, CNR2, ANO4, DCN, RAD21L1, PPP1R1C, C8orf88, MLF1, TFAP2D, CADPS, OR10H5, NHSL1, DUSP4

Column: ACEL-22-e13749-s002.xlsx-ST10_Genes_DE_O_SNF-Unnamed_1
Caption: to Older (Comm) and Older (Comm) compared to Older (SNF) adults (Table 2, Tables **S1–S4**)  Table S1–S12  Click here for additional data file
Genes (184): PIK3CB, PREX2, SPARCL1, MPG, CLIC3, FXYD6, VPS16, SMO, ZNF610, CDKN2C, PTCH2, ODAD2, ZNF446, ECSIT, MAFG, ORAI3, PARL, NRP2, PLEKHA6, UNC119B, ZNF385B, FBXO5, FBXO48, FAM50B, C11orf65, KANSL1, RBM19, ZNF345, MEAK7, ALPK2, IGSF22, C19orf44, B2M, PPP1R16B, B4GALT3, BBS4, AGPAT1, SETD9, RORA, FBXO15, ZNF296, LMTK1, MSANTD3, ST3GAL6, NCAM1, COL4A1, TSTD3P, H4C16, GHDC, PRRT2, MRPL36, NEK6, GAA, CYYR1, TFAM, PAPPA2, ZBTB39, DIP2C, TLR10, PDCD2, FGFR1OP2, ZNF621, GSTM1, WDR17, LSM14A, CYP11A1, NUDCD2, EREG, AEN, GJA1, PRR7, ABHD17B, CDK13, DUOX1, HEMGN, PUSL1, GLMP, SLC35A5, ENAH, HACD1, FCRL6, RUNX3, TARS3, UBE3D, NFRKB, UBR5, PRP4K, NME6, TLN2, PLAAT3, H4C8, ADAM12, EFCAB7, WDR75, SLCO5A1, LSM7, RHNO1, HACD3, ZNF512, WDR74, TMIGD3, DUSP2, CASTOR2, MPIG6B, TACC2, RGS18, ANKRD33, RD3L, CXCL2, DRC4, MDK, PALLD, INPP1, RAMP3, C10orf143, RASAL2, PLCH1, SLC26A8, PGLYRP1, BOLA3, HECW2, IMMP1L, LIMD2, MRC1, PLPP3, HLA-DRB1, TUBB2A, DOK6, PIGP, ATP2B2, FAM187B, DDO, PCBD1, ZDHHC6, FUZ, ZNF613, APOBEC3F, SAMM50, NETO1, MTHFSD, CTC1, SERPINE2, GSTM4, SEPTIN10, ZNF442, UFSP2, EP400, OR2L2, PTPN13, SPACA6, MYH3, TTC31, CSMD2, RAB11A, FMNL3, PAG1, TMEM86B, GZMB, TRMT61B, H3C11, GNA11, KAT14, TMEM156, PSMG4, NUP188, SPOCK2, CUBN, KLHL29, ZNF814, RGPD8, RSU1, EIF4EBP1, PARPBP, CA2, MFSD1, ZNF559, ANKS1B, RFK, ANO8, ERICH6B, ATRIP, MALRD1, TEX261, ZNF667

Column: ACEL-22-e13749-s002.xlsx-ST11_NCPD_Component_genes-Component_1
Caption: to Older (Comm) and Older (Comm) compared to Older (SNF) adults (Table 2, Tables **S1–S4**)  Table S1–S12  Click here for additional data file
Genes (49): F13A1, OST4, MFAP3L, PRKAR2B, AKAP19, CLU, MT-ATP6, PF4, RGS18, NRGN, MT-ND3, SPARC, GNAZ, LIMS1, FTH1, PDE5A, VCL, TSC22D1, H2AC6, GRAP2, MTPN, ANO6, CAVIN2, ITGA2B, PTGS1, DNM3, MT-ND2, TLN1, MT-ATP8, MAP3K7CL, CXCL5, GNG11, TUBB1, CTTN, MAX, SH3BGRL2, ITGB3, MT-ND1, RAB27B, PDLIM1, TAGLN2, MMD, MT-CO2, MYLK, KIF2A, MTURN, PPBP, MT-ND4, MYL9

Column: ACEL-22-e13749-s002.xlsx-ST11_NCPD_Component_genes-Component_2
Caption: to Older (Comm) and Older (Comm) compared to Older (SNF) adults (Table 2, Tables **S1–S4**)  Table S1–S12  Click here for additional data file
Genes (49): TPM4, ITGB3, AKAP19, SPARC, GRAP2, PF4V1, VCL, TAGLN2, MYL9, RSU1, CALM3, SH3BGRL2, CXCL5, LIMS1, H2AC6, MTURN, LTBP1, MT-ND4, ANO6, PRKAR2B, MT-ATP6, MTPN, ITGA2B, PF4, PDE5A, HLA-B, OST4, FTH1, CTTN, GNAZ, TLN1, ACTB, PTGS1, MFAP3L, GNG11, MMD, ITGB1, KIF2A, F13A1, MT-ND1, CLU, PPBP, CAVIN2, MAP3K7CL, MT-CO2, NAP1L1, TUBB1, MT-ND2, NRGN

Column: ACEL-22-e13749-s002.xlsx-ST11_NCPD_Component_genes-Component_3
Caption: to Older (Comm) and Older (Comm) compared to Older (SNF) adults (Table 2, Tables **S1–S4**)  Table S1–S12  Click here for additional data file
Genes (49): PLEC, RPL19, EEF1A1, HBA2, HBB, SMCHD1, FMNL1, TXNIP, AKNA, MCL1, SYNE1, JUNB, SON, RPL28, CD44, JUND, RPS27, AKAP13, HBA1, EEF2, RPL3, RPLP2, CD74, FCN1, MYO1F, SYNE2, RPL13, RPL5, SRRM2, SFPQ, ZFP36, ITGB2, DDX5, KMT2D, SF3B1, RPL13A, CTSS, LYZ, AHNAK, VCAN, PNRC1, RPS6, SORL1, STK10, IQGAP1, STK17B, PTPRC, DUSP1, LCP1

Column: ACEL-22-e13749-s002.xlsx-ST11_NCPD_Component_genes-Component_4
Caption: to Older (Comm) and Older (Comm) compared to Older (SNF) adults (Table 2, Tables **S1–S4**)  Table S1–S12  Click here for additional data file
Genes (49): SRRM2, RPL3, RPS3, CD74, RPL34, RPLP2, KLF2, AKAP13, SF3B1, RPL13A, RPS27, HBB, SMCHD1, STK17B, SORL1, BTG1, EEF1A1, RPL5, AHNAK, DDX5, STK10, TXNIP, PTPRC, EZR, LCP1, RPS3A, EEF2, ZFP36L2, RPL28, ZFP36, MCL1, CD44, RPS6, RPL19, PNRC1, DYNC1H1, PLEC, AKNA, HBA2, SON, LYZ, RPL13, ETS1, SYNE2, SFPQ, HBA1, ATM, HNRNPA1, KMT2D

Column: ACEL-22-e13749-s002.xlsx-ST11_NCPD_Component_genes-Component_5
Caption: to Older (Comm) and Older (Comm) compared to Older (SNF) adults (Table 2, Tables **S1–S4**)  Table S1–S12  Click here for additional data file
Genes (50): CTTN, NRGN, OST4, PTGS1, PF4, MT-ND1, LIMS1, PRKAR2B, F13A1, MFAP3L, MTURN, TUBB1, TPM1, MYL9, TPM4, TAGLN2, VCL, SPARC, MYLK, SNAP23, ACTB, GNAZ, YWHAH, LTBP1, SH3BGRL2, MTPN, CLU, CAVIN2, ACTN1, KIF2A, TREML1, PPBP, STOM, AKAP19, SH3BGRL3, ITGB3, ITGA2B, TLN1, PKM, PDE5A, GRAP2, PDLIM1, ENDOD1, CTSA, CALM3, JAM3, MMD, ITGB1, ANO6, CD226

Column: ACEL-22-e13749-s002.xlsx-ST12_Component_genes_DE-Unnamed_0
Caption: to Older (Comm) and Older (Comm) compared to Older (SNF) adults (Table 2, Tables **S1–S4**)  Table S1–S12  Click here for additional data file
Genes (33): MYL9, TAGLN2, AHNAK, PF4, EEF2, HBA2, SORL1, TXNIP, RPL19, SYNE2, LIMS1, MTURN, SRRM2, VCL, RPL13A, NRGN, EEF1A1, HBB, DDX5, TUBB1, PTGS1, PLEC, CLU, CAVIN2, SH3BGRL2, CD74, RPLP2, ITGA2B, PRKAR2B, SPARC, PPBP, SMCHD1, F13A1
